Paper: PMC2955808
Gene lists read by software from the paper's tables and supplementary files (Rummagene). Names were converted to human gene symbols, whatever the organism studied; row order is not kept.

Column: v1.xml-Table_2-Gene
Genes (6): ATG16L1, BSN, IL23R, IRGM, NOD2, PTGER4
